Paper: PMC8282408
Gene lists read by software from the paper's tables and supplementary files (Rummagene). Names were converted to human gene symbols, whatever the organism studied; row order is not kept.

Column: 12517_2021_Article_7808.nxml--Borehole
Caption: steps of grade evaluation are described using the data presented by Hughes and Davey (**1**)  Coordinates and ore grades of the bores shown in Fig. 1 (Hughes and Davey 1979)EastC1C2C3C4C5C6C7C8C9C10C11C12C13C14C15C16C17C18C19C20C21C22C23C24C25C26
Genes (14): NUCLEOLIN, C7, PLAC8, C3, C5, C4A, TBL1XR1, C2, BBS9, C6, SUPT20H, POLR3H, C9, C12orf57
